Paper: PMC7658409
Source: Rummagene, which extracts columns of genes from supplementary tables. Genes are given as human symbols even where the study used another organism, and not in the table's order.

Column: fendo-11-595653.nxml--Gene
Caption: Albers-Schönberg as “marble bone disease,” (190, 191) osteopetrosis is now classified by clinical severity (**Table 4**)  Osteopetrotic conditions and osteosclerotic conditions with disturbed formation and resorptionTCIRG1Loss of functionCLCN7CA2IKBKGKIND3/FERMT3LRRK1CTSKLEMD3LEMD3/MAP2K1SMAD3WTX/AMER1SLC29A3CSF1RTGFβ1TBXAS1DLX3
Genes (9): TBXAS1, CA2, LEMD3, LRRK1, IKBKG, CTSK, DLX3, TCIRG1, CLCN7
